Paper: PMC4860572
Source: Rummagene, which extracts columns of genes from supplementary tables. Genes are given as human symbols even where the study used another organism, and not in the table's order.

Column: srep25614.nxml--Genes; srep25614.nxml--Gene_Information
Caption: and the inhouse control and we have validated 16 of them by Sanger sequencing (**Table 7**)  The 17 SNVs significantly different between case and controlPPARGCPT2FCGR2ARPAINTLR3NOS3ABCB1LEPTLR4KLRC2chr12CES1DNMT1chr19MX1chr21
Genes (21): HLA-DQA1, TLR4, IFNAR1, HLA-DQB1, FCGR2A, ABCB1, KLRC2, CPT2, IFITM3, TLR3, HLA-DRB1, MBL2, MX1, NOS3, RPAIN, CES1, TLR2, ZNF365, IL10RB, LEP, DNMT1

Column: srep25614.nxml--Gene
Genes (13): LEP, TLR4, KLRC2, FCGR2A, TLR3, CES1, DNMT1, MX1, ABCB1, CPT2, RPAIN, PPARG, NOS3
